Paper: PMC9511698
Source: Rummagene, which extracts columns of genes from supplementary tables. Genes are given as human symbols even where the study used another organism, and not in the table's order.

Column: mmc3.docx-0-Target_gene
Caption: Multimedia component 1
Genes (54): ATP5F1A, ATP6V1E2, ATP8B3, BBC3, CDKN1A, CFLAR, CHAC1, COX4I1, CYBB, CYP1B1, DDIT3, DDIT4, DUOX1, DUSP1, GAPDH, GCH1, GPX8, GTSE1, IL1A, IL1B, LRRK2, MT-CO1, MT-CO2, MT-CO3, MT-ND1, MT-ND3, MT-ND5, MT-ND6, NCF2, NFKB2, NLRX1, NOS2, NOX5, PMAIP1, PPARGC1A, PPIF, PPP1R15A, PRODH, PTGS2, RCAN1, RHOB, SDHA, SESN2, SOD2, TNF, TNFAIP3, TNFRSF10A, TNFRSF10B, TP53BP2, TXNRD1, UQCR10, UQCR11, UQCRC1, UQCRQ
